Paper: PMC12865325
Source: Rummagene, which extracts columns of genes from supplementary tables. Genes are given as human symbols even where the study used another organism, and not in the table's order.

Column: ALZ-22-e71083-s003.xlsx-Table_S2_ABPP_results-Table_S2_ABPP_results
Genes (81): SIAE, DAGLA, LYPLAL1, LONP1, DDHD2, PNPLA8, PAFAH1B3, ALDH7A1, FASN, USP7, CTSD, BCHE, NDRG3, GAPDH, FAAH, CES1, PNPLA6, ABHD12, OTUB1, DPP7, ACSL3, LIPE, APEH, PPME1, PTGDS, LYPLA1, ABHD10, ALDH2, ASAH1, CES2, SCPEP1, PRTN3, ALDH1A1, ABHD16A, PARK7, PSMB5, ALDH6A1, CPVL, PLA2G15, PREPL, DAGLB, GANAB, NDRG2, CTSG, PPT1, NDRG1, CTSA, ACHE, UCHL1, USP14, ESD, MGLL, ABHD4, BTD, PAFAH2, CMBL, PLA2G7, PAFAH1B2, USP5, PDXP, SEC23IP, TPP1, PNPLA7, LYPLA2, PDIA3, NCEH1, ABHD13, DDAH1, ALDH1L1, TPP2, ABAT, PRCP, ALDH4A1, LIPA, NIT2, PNPLA4, DPP9, ABHD6, ACOT1, ABHD14B, IAH1
